Paper: PMC8237269
Source: Rummagene, which extracts columns of genes from supplementary tables. Genes are given as human symbols even where the study used another organism, and not in the table's order.

Column: etm-22-02-10313.nxml--A_Non-selective_ion_channels
Caption: TRPVs are divided into TRPV1, TRPV2, TRPV3, TRPV4, TRPV5 and TRPV6. **Table I**  Functions and distributions of TRPV1 to TRPV6ChannelTRPV1TRPV2TRPV3TRPV4B, Selective osmotic Ca2+ channelsTRPV5TRPV6
Genes (6): TRPV1, TRPV2, TRPV3, TRPV4, TRPV5, TRPV6
